Paper: PMC3922536
Source: Rummagene, which extracts columns of genes from supplementary tables. Genes are given as human symbols even where the study used another organism, and not in the table's order.

Column: v1.xml-Table_3-Gene
Genes (8): STAT3, PPARG, LEPR, PTPN1, ADIPOR2, GHRL, CRP, LEP
